Gene lists read by software from the paper's tables and supplementary files (Rummagene). Names were converted to human gene symbols, whatever the organism studied; row order is not kept.

Genes (8): IKBKB LYN MOS PLAG1 POLB RPS20 TMEM68 XKR4
Column: animals-14-01323.nxml-Table_3-Gene_Name

Paper: PMC11083859
